Paper: PMC10789845
Gene lists read by software from the paper's tables and supplementary files (Rummagene). Names were converted to human gene symbols, whatever the organism studied; row order is not kept.

Column: 11356_2023_31160_MOESM1_ESM.docx-1-Unnamed_2
Genes (8): C9, C4A, BBS9, C7, C5, SUPT20H, C12orf57, C6
